Source: Rummagene, which extracts columns of genes from supplementary tables. Genes are given as human symbols even where the study used another organism, and not in the table's order.

Genes (6): ATF6, CNGA3, CNGB3, GNAT2, PDE6C, PDE6H
Column: fnins-18-1265630.nxml-Table_1-Gene

Paper: PMC10828017
